Gene lists read by software from the paper's tables and supplementary files (Rummagene). Names were converted to human gene symbols, whatever the organism studied; row order is not kept.

Genes (10): SRSF2 EZH2 IDH1 ASXL1 TP53 NPM1 FLT3 RUNX1 HR DNMT3A
Column: cancers-14-05239.nxml--Variables

Paper: PMC9659296
